Paper: PMC5607170
Gene lists read by software from the paper's tables and supplementary files (Rummagene). Names were converted to human gene symbols, whatever the organism studied; row order is not kept.

Column: pone.0184900.s009.xlsx-Supplementary_table_2-Gene
Caption: showed significant hypermethylation in BRAF mutant samples compared to the KRAS-mutant and WT samples (**S2 Table**)  Methylation and expression data for the top 20 genes identified in this study as being subject to BRAF mutation associated transcriptional downregulation through DNA hypermethylation.(XLSX)  Click here for additional data file
Genes (20): CALCA SLC6A4 STC2 LRAT CACNB4 TRAM1L1 MOCS1 FNBP1 CD1D MTERF1 MEIS1 ZNF606 SH3GL2 ELOVL5 CRABP1 ADAMTS19 PCOLCE2 RTL8A ST8SIA1 MKX
